Paper: PMC8624913
Gene lists read by software from the paper's tables and supplementary files (Rummagene). Names were converted to human gene symbols, whatever the organism studied; row order is not kept.

Column: nanomaterials-11-02920.nxml--Code
Caption: The prepared formulations were evaluated for different parameters, and their results are shown in **Table 2**  Formulation composition for various composition obtained from Box-Behnken design with actual and predicted values of responsesActualValue *F1F2F3F4F5F6F7F8F9F10F11F12F13 *F14 *F15 *F16 *F17 *
Genes (10): ATP5PF, F10, F11, F12, F2, F3, F5, F7, F8, F9
